Paper: PMC8857049 (part 1 of 4)
Source: Rummagene, which extracts columns of genes from supplementary tables. Genes are given as human symbols even where the study used another organism, and not in the table's order.

Column: NIHMS1775332-supplement-Supplementary_Table_1.xlsx-N-APEX_Tau-Gene
Caption: were defined as those enriched in the majority of neuronal cultures expressing those constructs (**Table S1**)
Genes (249): ABI1 ABI2 ABLIM1 ACLY ACTA2 ACTC1 ACTN1 ACTR1B ADD1 ADD2 ADRM1 AHCY ALDOA ALDOC ANK2 AP2M1 APBA1 ARF4 ARHGEF7 ARL6IP5 ARPP19 ATL1 ATP1A3 ATP6V0D1 ATP6V1A ATP6V1B2 ATP6V1G1 BASP1 CADM2 CAP1 CAPRIN1 CARHSP1 CCT2 CCT3 CCT4 CCT8 CD99L2 CDC37 CDH2 CDV3 CEP170 CFL1 CHMP5 CIRBP CKB CLASP2 CLINT1 CLTC CNN3 CNRIP1 COPS3 CORO1C COTL1 CRIP2 CSDC2 CTNNB1 CTNND1 CTNND2 CTTN CXADR DBN1 DBNL DCLK1 DCX DDX1 DGCR8 DMTN DNAJA1 DNM1 DPP3 DPYSL2 DPYSL3 DPYSL4 DYNC1H1 EEF1A1 EEF1B2 EEF1D EIF1AX EIF4A1 EIF4B EIF4G2 EMD ENAH ENO2 EPB41L1 EPB41L3 ERC1 ERH EXOC4 FBXO2 FDPS FKBP3 FSCN1 G3BP2 GDI1 GDI2 GFOD1 GNAI1 GNAI2 GNAO1 GNAS GPRIN1 GRIP1 GSTP1 H2BC12 H4C1 HINT1 HNRNPA1 HSP90AA1 HSP90AB1 HSPA12A HSPA4 HSPA8 INA KIAA0513 KIF21A KIF5C KPNB1 LANCL1 LASP1 LDHB MAGEA4 MAP1A MAP4 MAP4K4 MAP6 MAPRE2 MAPT MDH1 MPP2 MYO5A NAPB NAPG NECTIN1 NSFL1C NUDC NUDT3 OTUB1 PABPC1 PAFAH1B1 PAK3 PALM2AKAP2 PCBP1 PCDH1 PEBP1 PFDN6 PFN2 PGAM1 PGD PGM2L1 PGRMC2 PHPT1 PIK3CA PITPNM1 PKM PLPPR3 PMM2 PPFIA2 PPFIA3 PPM1E PPP1CA PPP1CB PPP1CC PPP2CA PPP5C PRKAR2A PRKAR2B PRKCB PRPH PSMC2 PSMC5 PSMD10 RAB11B RAB1A RAB3A RAB3GAP1 RAB6A RAB7A RAB8B RABEP1 RAC1 RAC3 RAD23A RANGAP1 RAP1GAP RAP1GDS1 RAPH1 REEP1 REEP2 RPL26 RPS17 RPS4X RPS9 RTN1 RTN4 RUFY3 RUVBL1 RUVBL2 SDC3 SEPTIN5 SERBP1 SMARCA2 SNAP25 SNAP29 SNAP91 SNCA SNCB SNCG SPATA33 SPTAN1 SRCIN1 STIP1 STMN2 STX12 STX7 STXBP1 SUGT1 SV2A SYT1 TAGLN3 TBCA TBCB TKT TPD52 TPM1 TPM3 TPPP TPT1 TRIM2 TRIO TUBB4A TUBB4B TXNRD1 UBE2K UBE2M UBQLN2 UBQLN4 USP14 VIM VTA1 WDR47 YBX1 YIF1A YKT6 YWHAE YWHAG YWHAQ YWHAZ ZC2HC1A

Column: NIHMS1775332-supplement-Supplementary_Table_1.xlsx-C-APEX_Tau-Gene
Caption: were defined as those enriched in the majority of neuronal cultures expressing those constructs (**Table S1**)
Genes (246): ABI1 ABLIM1 ACLY ACTC1 ACTN1 ACTR1A ADD1 AFDN AGL AHCY ALDOA ALDOC ANK2 ANK3 AP2M1 APBA1 ARF3 ARPP19 ATL1 ATM ATP2B1 ATP6V1B2 ATP6V1G1 ATP6V1H BASP1 CACYBP CAMK2B CAP1 CAP2 CARHSP1 CCDC50 CCT2 CCT3 CCT7 CCT8 CDV3 CFL1 CIRBP CKB CLASP2 CLTC COPS3 CORO1C CRIP2 CSNK1D CSNK2A3 CTNNA2 CTNNB1 CTNND2 CTTN CXADR CYRIB DBN1 DBNL DCLK1 DCTN6 DCX DDX1 DDX3X DIP2B DNAJA1 DNM1 DPF3 DPP3 DPYSL2 DPYSL3 DPYSL4 DSTN DYNC1H1 EEF1A2 EEF1B2 EEF1D EEF2 EIF1AX EIF3A EIF4A1 EIF4G2 ELAVL3 ELAVL4 ELMOD2 EMD ENO2 EPB41L1 EPB41L3 ERC1 ERP29 EVI5L EXOC4 FAF2 FARP1 FBXO2 FKBP3 FKBP4 FRYL FSCN1 FSD1 G3BP2 GDI2 GNAI1 GNAI2 GNAO1 GNAS GPI GPRIN1 GPSM1 GRB2 GRIP1 GSPT1 GSTP1 HINT1 HSP90AA1 HSP90AB1 HSPA12A HSPA4 HSPA8 INA KIAA0513 KIF21A KIF5C KPNB1 LANCL1 LASP1 LDHA LDHB MAGEA4 MAP1A MAP4 MAP4K4 MAP6 MAP7D1 MAPRE2 MAPT MDH1 MPP2 MRPS6 MYO5A NAPG NSFL1C NT5C2 NUDT3 OCIAD1 OTUD6B P4HB PABPC1 PALM2AKAP2 PDCD5 PEBP1 PFDN6 PFN2 PGAM1 PHPT1 PITPNM1 PKM PLPPR3 PMM2 PPFIA2 PPFIA3 PPM1E PPP1CB PPP1R2B PPP2CA PPP2R1A PPP5C PRKAR1A PRKAR2A PRKAR2B PRKCB PRPH PSMC2 PSMC5 PSME2 PYM1 RAB11A RAB3A RAB3D RAB6A RAB7A RAC1 RAD23A RANGAP1 RAPH1 REEP1 RIMS1 RPIA RPL14 RPL30 RPL9 RPS14 RPS17 RPS3A RPS4X RTN1 RTN4 RUFY3 RUVBL1 SEPTIN5 SEPTIN6 SLC12A2 SNAP25 SNAP29 SNAP91 SNCA SNCB SNCG SPATA33 SPTAN1 STIP1 STMN2 STX1B STX7 STXBP1 SV2A SV2C SYN1 SYNRG TAGLN3 TBCA TBCB TBCE TFG TKT TPD52 TPM1 TPM3 TPPP TPT1 TRIM2 TTC7A TUBB4A TUBB4B UBE2M UBE2N UBQLN4 USP14 USP5 VBP1 VIM VTA1 WDR47 YBX1 YIF1A YWHAE YWHAG YWHAQ YWHAZ ZC2HC1A

Column: NIHMS1775332-supplement-Supplementary_Table_1.xlsx-Figure_4D-Ontology_Source
Caption: were defined as those enriched in the majority of neuronal cultures expressing those constructs (**Table S1**)
Genes (54): ACLY ACTA2 ACTN1 ALDOC AP2M1 APBA1 ARF4 ARHGEF7 ATL1 ATP6V0D1 ATP6V1G1 CAPRIN1 CCT8 CD99L2 CEP170 CKB COTL1 CTNND1 DNAJA1 DPYSL4 EIF1AX EIF4B ERC1 EXOC4 GFOD1 GNAI2 GRIP1 KIF5C LANCL1 MAGEA4 MDH1 PABPC1 PCBP1 PGD PGM2L1 PGRMC2 PIK3CA PRKAR2A RAB11B RAB1A RAB3A RAB6A RABEP1 RAP1GAP RAP1GDS1 RPS9 SEPTIN5 STX12 STX7 SYT1 TBCB UBE2K UBQLN2 YWHAQ

Column: NIHMS1775332-supplement-Supplementary_Table_1.xlsx-Figure_4E-Ontology_Source
Caption: were defined as those enriched in the majority of neuronal cultures expressing those constructs (**Table S1**)
Genes (80): ACLY ACTN1 ACTR1A AFDN ANK3 ARF3 ATP2B1 ATP6V1G1 ATP6V1H BASP1 CAMK2B CAP2 CCT8 CDV3 COPS3 CRIP2 CSNK1D CSNK2A3 CTNNA2 CYRIB DCTN6 DCX DDX3X DIP2B DNM1 DSTN EEF2 EIF1AX EIF3A EIF4G2 ELAVL3 ERP29 EVI5L EXOC4 FSD1 GNAI1 GNAI2 GRB2 GRIP1 KIF21A LASP1 LDHA MAGEA4 MAP6 MAP7D1 MAPRE2 MDH1 MPP2 NT5C2 OTUD6B P4HB PEBP1 PFDN6 PGAM1 PMM2 PPFIA3 PPP2R1A PRPH PSMC2 PSMC5 PSME2 PYM1 RAB3D RANGAP1 RAPH1 RPL14 RPL30 RPL9 RPS14 SEPTIN5 SEPTIN6 SNAP91 STIP1 SV2C SYN1 SYNRG TFG TPT1 USP5 VBP1

Column: NIHMS1775332-supplement-Supplementary_Table_1.xlsx-Figure_S4A-Ontology_Source
Caption: were defined as those enriched in the majority of neuronal cultures expressing those constructs (**Table S1**)
Genes (20): ADRM1 CDH2 CLTC CSDC2 DBNL EIF4G2 ENAH HSP90AA1 HSP90AB1 MAP4 NAPB NECTIN1 NUDC PAFAH1B1 PAK3 RAC1 REEP2 RPS4X STXBP1 TUBB4A

Column: NIHMS1775332-supplement-Supplementary_Table_1.xlsx-Figure_S4B-GOTerm
Caption: were defined as those enriched in the majority of neuronal cultures expressing those constructs (**Table S1**)
Genes (11): AGL ANK3 ATM DBNL DPYSL4 GNAO1 HSPA4 MRPS6 RPIA TTC7A USP14

Column: NIHMS1775332-supplement-Supplementary_Table_2.xlsx-tauWT_interactors_AP-MS-Gene
Caption: >600 distinct biotinylated tyrosine residues on Tau- and tubulin-associated proteins (Figures 3A and 3B; **Table S2**)
Genes (1638): A1BG A2M AARS1 AASDHPPT ABAT ABI1 ABI2 ABLIM1 ABLIM2 ACAA2 ACACA ACADVL ACAP2 ACAT1 ACAT2 ACLY ACO2 ACOT7 ACOT9 ACP1 ACSBG1 ACSL3 ACSL4 ACSL6 ACTB ACTBL2 ACTC1 ACTG1 ACTL6B ACTN1 ACTN4 ACTR1A ACTR1B ACTR2 ACTR3 ADD1 ADD2 ADD3 ADH5 ADRM1 AFAP1 AFDN AFG3L2 AFP AGAP1 AGAP3 AGK AGO1 AGPS AHCY AHCYL1 AHNAK AHSA1 AHSG AIFM1 AK1 AKR1B1 AKR1C1 AKR7A2 AKT2 ALB ALCAM ALDH1A1 ALDH1B1 ALDH1L1 ALDH2 ALDH4A1 ALDH5A1 ALDH6A1 ALDH7A1 ALDH9A1 ALDOA ALDOC ALYREF AMPD2 AMPH ANK2 ANK3 ANKFY1 ANO6 ANP32A ANXA1 ANXA2 ANXA5 ANXA6 AP1B1 AP1G1 AP1M1 AP2A1 AP2A2 AP2B1 AP2M1 AP2S1 AP3B2 AP3D1 AP3M1 AP3S1 APBA1 APEX1 API5 APP ARCN1 ARF1 ARF4 ARF5 ARHGAP12 ARHGAP21 ARHGAP23 ARHGAP35 ARHGDIA ARL1 ARL3 ARL6IP1 ARL6IP5 ARL8A ARPC1A ARPC2 ARPC3 ARPC4 ARPC5 ARPP19 ASAH1 ATAD1 ATAT1 ATIC ATL1 ATOX1 ATP1A1 ATP1A2 ATP1A3 ATP1B1 ATP1B2 ATP1B3 ATP2A2 ATP2B1 ATP5F1A ATP5F1B ATP5F1C ATP5F1D ATP5IF1 ATP5ME ATP5MF ATP5MG ATP5MK ATP5PB ATP5PD ATP5PF ATP5PO ATP6V0A1 ATP6V0C ATP6V0D1 ATP6V0D2 ATP6V1A ATP6V1B2 ATP6V1C1 ATP6V1D ATP6V1E1 ATP6V1G1 ATP6V1G2 ATP6V1H ATP8A1 ATP8B3 ATXN10 BAG3 BANF1 BASP1 BCAP31 BCLAF1 BCS1L BIN1 BLMH BNC1 BOLA2 BRK1 BRSK1 BTF3 BUB3 BUD31 BZW1 C19orf53 C1QBP C3 C4B CACNA2D1 CADM1 CADM2 CADM3 CADM4 CADPS CALB1 CALD1 CALM3 CALR CALU CAMK2B CAMK2D CAMKV CAMSAP3 CAND1 CANX CAP1 CAP2 CAPN1 CAPN2 CAPNS1 CAPRIN1 CAPZA1 CAPZA2 CAPZB CARHSP1 CARM1 CARS1 CASK CASKIN1 CBLN1 CBX3 CBX5 CCDC124 CCDC6 CCT2 CCT3 CCT4 CCT5 CCT6A CCT6B CCT7 CCT8 CD200 CD81 CD99L2 CDC37 CDC42 CDH2 CDIPT CDK5 CDS2 CDV3 CEND1 CEP15 CEP170 CEP41 CFL1 CFL2 CGGBP1 CGN CHCHD1 CHCHD7 CHMP1A CHMP4B CHMP5 CHMP6 CHORDC1 CHP1 CHTOP CIRBP CISD1 CKAP4 CKAP5 CKB CKMT1A CLASP1 CLASP2 CLIP2 CLNS1A CLPTM1 CLTC CMAS CMC1 CNBP CNDP2 CNN3 CNP CNR1 CNRIP1 CNTFR CNTN1 CNTNAP2 COL18A1 COPA COPB1 COPB2 COPG1 COPS2 COPS3 COPS4 COPS5 COPS6 COPS7A COPS7B COPS8 COPZ1 CORO1A CORO1B CORO1C CORO2B COX4I1 COX5A COX5B COX6A1 COX6B1 COX6C COX7A2 COX7C COXFA4 CP CPNE3 CPSF6 CPSF7 CRACD CRIP1 CRIP2 CRIPT CRKL CRMP1 CRYM CS CSDE1 CSE1L CSNK1A1 CSNK1D CSNK2A1 CSNK2B CSRP1 CSTB CTBP2 CTNNA1 CTNNA2 CTNNB1 CTNND1 CTNND2 CTSD CTTN CUL1 CUL2 CXADR CXCL12 CYB5A CYB5B CYB5R3 CYC1 CYCS CYFIP2 CYRIB DAD1 DAG1 DBN1 DCD DCLK1 DCP2 DCTN2 DCX DDAH1 DDAH2 DDB1 DDOST DDX1 DDX17 DDX19A DDX39B DDX3X DDX42 DDX5 DDX6 DEFB126 DEK DENR DHCR7 DHRS7 DHX15 DHX36 DHX38 DHX9 DIABLO DLG1 DMD DMTN DNAJA1 DNAJA2 DNAJA4 DNAJB11 DNAJB2 DNAJC5 DNAJC6 DNAJC8 DNM1 DNM1L DNM2 DNM3 DNPEP DPP7 DPYSL2 DPYSL3 DPYSL4 DPYSL5 DRG1 DSP DSTN DYNC1H1 DYNC1I2 DYNLL1 DYNLL2 DYNLRB1 ECH1 ECHS1 EDF1 EDIL3 EEF1A1 EEF1A2 EEF1B2 EEF1D EEF1E1 EEF1G EEF2 EFHD2 EHD1 EHD2 EIF1 EIF1AX EIF2B4 EIF2B5 EIF2S1 EIF2S2 EIF2S3 EIF3A EIF3B EIF3C EIF3D EIF3E EIF3F EIF3G EIF3H EIF3I EIF3J EIF3K EIF3L EIF3M EIF4A1 EIF4A2 EIF4B EIF4E EIF4G1 EIF4G2 EIF4H EIF5 EIF5A EIF5B ELAVL1 ELAVL2 ELAVL4 ELOB ELOC EMC1 EMC2 EMC8 EML4 ENAH ENO1 ENO2 ENO3 ENY2 EPB41 EPB41L1 EPB41L2 EPB41L3 EPHB2 ERC1 ERGIC1 ERH ERP29 ERP44 ETFA EWSR1 EZR FABP5 FABP7 FAM184B FAM32A FARP1 FARSA FARSB FASN FAU FBL FBLL1 FBXO2 FBXO21 FDPS FH FHL1 FIBP FKBP1A FKBP2 FKBP3 FKBP4 FLII FLNA FLNB FLNC FLOT1 FN3K FNBP1L FRG1 FSCN1 FSD1 FSD1L FSIP2 FUBP1 FUS FXR1 FXYD6 FXYD7 G3BP1 G3BP2 G6PD GABARAPL2 GANAB GAP43 GAPDH GART GC GDA GDAP1 GDAP1L1 GDI1 GDI2 GDPD1 GET3 GFAP GIT1 GJA1 GLG1 GLIPR2 GLO1 GLRX3 GLUD1 GLUL GLYR1 GNA11 GNA13 GNA14 GNAI1 GNAI2 GNAI3 GNAO1 GNAQ GNAS GNAZ GNB1 GNB2 GNG2 GNG3 GNG5 GNPDA2 GOSR2 GOT1 GOT2 GPC2 GPD2 GPHN GPI GPM6A GPM6B GPS1 GPX4 GRB2 GSK3A GSK3B GSN GSPT1 GSPT2 GSTA3 GSTA5 GSTM1 GSTM5 GSTP1 GTF2B GTF2F2 GTF2I H1-0 H1-2 H2AC14 H2AC20 H2AZ2 H2BC14 H2BC21 H2BC26 H3-3A H4C1 HABP4 HACD3 HADHA HADHB HAGH HBA1 HBB HDGF HDGFL3 HDHD2 HDLBP HDX HEPACAM HGS HIBADH HINT1 HIP1 HK1 HMGA1 HMGA2 HMGB1 HMGB3 HMGCS1 HMGN1 HMGN2 HMGN4 HNRNPA0 HNRNPA1 HNRNPA2B1 HNRNPA3 HNRNPC HNRNPD HNRNPDL HNRNPF HNRNPH1 HNRNPH2 HNRNPH3 HNRNPK HNRNPL HNRNPM HNRNPR HNRNPU HNRNPUL1 HNRNPUL2 HOMER1 HP1BP3 HPCAL1 HPRT1 HRAS HRNR HSD17B10 HSD17B12 HSD17B4 HSDL1 HSP90AA1 HSP90AB1 HSP90B1 HSPA12A HSPA12B HSPA1B HSPA4 HSPA4L HSPA5 HSPA6 HSPA8 HSPA9 HSPB1 HSPD1 HSPE1 HSPH1 HTATSF1 HTRA1 HYOU1 IDH1 IDH2 IDH3A IDH3B IER5L IGF2BP1 IGHMBP2 ILF2 ILF3 IMMT IMPDH2 INA IPO5 IPO7 IPO9 IRGQ ISLR2 ISYNA1 ITGB1 ITIH2 IVNS1ABP JAK1 JAKMIP1 JAM3 JPT1 KATNA1 KATNAL2 KCTD12 KDELR1 KDM6A KHDRBS1 KHSRP KIF1A KIF21A KIF21B KIF2A KIF3A KIF3B KIF5B KIF5C KIT KLC1 KLC2 KLC4 KNG1 KPLCE KPNA3 KPNB1 KPRP KRAS KRT1 KRT10 KRT14 KRT17 KRT2 KRT5 KRT6A KRT9 L1CAM LAMA1 LAMTOR5 LANCL1 LANCL2 LAP3 LASP1 LDHA LDHB LETM1 LGALS1 LIN7A LIN7C LINGO1 LLGL1 LMNA LMNB2 LONP1 LPCAT1 LRCH3 LRPAP1 LRPPRC LRRC47 LRRC59 LRRFIP1 LRRFIP2 LSAMP LSM12 LSM14A LSM14B LSM3 LTBP1 LTF LUC7L2 LUC7L3 LY6H MACROD2 MACROH2A1 MACROH2A2 MAGEA4 MAGED2 MANF MAOA MAOB MAP1A MAP1B MAP1LC3A MAP1LC3B MAP2 MAP2K2 MAP3K7 MAP4 MAP4K4 MAP6 MAP7 MAPK1 MAPRE1 MAPRE2 MAPRE3 MAPT MARCKS MARCKSL1 MARK1 MARK2 MARK3 MAT2A MATR3 MBLAC2 MBP MCCC2 MCRIP1 MCTP1 MCTS1 MDH1 MDH2 ME1 ME2 MESD MEST MFAP1 MGST1 MGST3 MIF MLEC MOB2 MORF4L2 MPC2 MPP2 MPRIP MPZL1 MRPL14 MRPL16 MRPL33 MRPL34 MRPL40 MRPL46 MRPL48 MRPL55 MRPL9 MSI2 MSN MT-ATP6 MT-CO1 MT-CO2 MT1E MT1F MTCH2 MTCL3 MTIF3 MTMR1 MTMR14 MTPN MXRA7 MYEF2 MYH10 MYH14 MYH2 MYH9 MYL1 MYL12A MYL6 MYO18A MYO1B MYO1C MYO1D MYO5A MYO5C MYO6 NAA15 NACA NAP1L1 NAP1L4 NAPA NAPB NAPG NARS1 NCAM1 NCAM2 NCDN NCKAP1 NCOA5 NCS1 NDFIP1 NDRG2 NDUFA10 NDUFA13 NDUFA5 NDUFA8 NDUFA9 NDUFAB1 NDUFB10 NDUFB3 NDUFB8 NDUFB9 NDUFS1 NDUFS3 NDUFS4 NDUFS5 NEBL NECAP1 NECTIN1 NEDD4L NEDD8 NEFL NEFM NEO1 NEURL4 NF2 NFASC NID1 NIPSNAP1 NIPSNAP2 NIPSNAP3A NLGN4Y NLN NME1 NME2 NNT NONO NOVA1 NPEPPS NPM1 NPTN NQO1 NRBP1 NRCAM NRXN1 NRXN2 NSF NSFL1C NT5C2 NTM NUCB1 NUCKS1 NUCLEOLIN NUDC NUDT21 NUFIP2 NUMB NUTF2 OAT OCIAD2 ODR4 OGA OLA1 OPA1 OPLAH OPTN OSTC OTUB1 OXCT1 OXSR1 P4HB PA2G4 PABPC1 PABPC4 PACS1 PACSIN2 PAFAH1B1 PAFAH1B2 PAFAH1B3 PAICS PAK2 PALM PANK4 PARK7 PARP1 PCBP1 PCBP2 PCDH1 PCDH10 PCDH7 PCDH9 PCDHGB5 PCMT1 PCP4 PCYOX1 PDAP1 PDCD5 PDCD6 PDGFA PDHA1 PDHB PDIA3 PDIA6 PDLIM4 PEA15 PEBP1 PELO PEPD PFDN1 PFDN2 PFDN5 PFKFB2 PFKFB3 PFKL PFKM PFKP PFN1 PFN2 PGAM1 PGD PGK1 PGM1 PGM2L1 PGM3 PGPEP1 PGRMC1 PHB1 PHB2 PHGDH PHYHIPL PIAS4 PIN1 PIN4 PIP4K2A PIP4K2B PIP4P2 PIP5K1A PIP5K1C PITHD1 PITPNA PKM PLCB1 PLCD1 PLD3 PLEC PLEKHA7 PLP1 PLPP3 PLPPR3 PLXNA1 PLXNA4 PLXNC1 PNP POLDIP3 POR PPA1 PPFIA3 PPIA PPIB PPIP5K2 PPM1A PPM1B PPM1E PPP1CA PPP1CB PPP1CC PPP1R12A PPP1R2B PPP1R3D PPP1R9B PPP2CA PPP2R1A PPP2R2A PPP2R5D PPP2R5E PPP3CA PPP3CB PPP3R1 PPP5C PRAF2 PRDX1 PRDX2 PRDX3 PRDX4 PRDX5 PRDX6 PREP PRKACA PRKACB PRKAR2A PRKAR2B PRKCB PRKCSH PRKRA PRMT1 PRMT5 PRNP PRPF19 PRPF31 PRPS1 PRRT2 PRSS3 PRXL2A PSAT1 PSIP1 PSMA1 PSMA2 PSMA3 PSMA4 PSMA5 PSMA6 PSMA7 PSMB1 PSMB2 PSMB3 PSMB4 PSMB5 PSMB6 PSMB7 PSMC1 PSMC2 PSMC3 PSMC4 PSMC5 PSMC6 PSMD1 PSMD10 PSMD11 PSMD12 PSMD13 PSMD14 PSMD2 PSMD3 PSMD4 PSMD6 PSMD7 PSMD8 PSME1 PSMG1 PSPC1 PTBP1 PTBP2 PTGES3 PTMA PTMS PTN PTP4A1 PTPN1 PTPN11 PTPN5 PTPRS PTS PUF60 PURA PURB PYCR1 PYGB PYGM PYM1 QDPR QKI RAB10 RAB11A RAB11B RAB13 RAB14 RAB18 RAB1A RAB1B RAB21 RAB22A RAB23 RAB2A RAB35 RAB3A RAB3C RAB3D RAB4A RAB5A RAB5B RAB5C RAB6A RAB6B RAB7A RAB8B RABGAP1 RAC1 RAC3 RACK1 RAD23B RALA RAN RANBP1 RAP1A RAP1B RAP1GDS1 RARS1 RBBP4 RBIS RBM10 RBM14 RBM3 RBM39 RBM5 RBM6 RBMX RBP1 RBX1 RCN1 RCN2 RDH11 RDX REEP1 RHOA RHOB RNH1 RNMT RO60 ROBO1 ROBO2 RPL10 RPL10A RPL11 RPL12 RPL13 RPL13A RPL14 RPL15 RPL17 RPL18 RPL18A RPL19 RPL21 RPL22 RPL22L1 RPL23 RPL23A RPL24 RPL26 RPL27 RPL27A RPL28 RPL29 RPL3 RPL30 RPL31 RPL32 RPL34 RPL35 RPL35A RPL36 RPL36A RPL37A RPL38 RPL4 RPL5 RPL6 RPL7 RPL7A RPL8 RPL9 RPLP0 RPLP1 RPLP2 RPN1 RPN2 RPP38 RPS10 RPS11 RPS12 RPS13 RPS14 RPS15 RPS15A RPS16 RPS17 RPS18 RPS19 RPS2 RPS20 RPS21 RPS23 RPS24 RPS25 RPS26 RPS27 RPS27A RPS27L RPS28 RPS29 RPS3 RPS3A RPS4X RPS5 RPS6 RPS7 RPS8 RPS9 RPSA RTCB RTN1 RTN3 RTN4 RTRAF RUFY3 RUVBL1 RUVBL2 S100A1 S100A13 S100A16 S100A6 S100B SACM1L SAE1 SAFB SARNP SART1 SBDS SBF1 SCAMP1 SCAMP5 SCARB2 SCCPDH SCD SCN7A SCRN1 SCYL2 SDF2 SDHA SDHB SEC13 SEC22B SEC23A SEC31A SEC61B SEC62 SEC63 SELENOH SELENOI SEPHS1 SEPTIN11 SEPTIN2 SEPTIN3 SEPTIN4 SEPTIN5 SEPTIN6 SEPTIN7 SEPTIN8 SEPTIN9 SERBP1 SERF2 SERPINE2 SERPINH1 SESTD1 SET SF1 SF3A3 SF3B3 SF3B6 SFN SFPQ SFRP1 SFXN1 SFXN3 SFXN5 SGTA SH3GL2 SH3GLB1 SH3GLB2 SHMT2 SHOC2 SHROOM3 SHTN1 SKP1 SLAIN2 SLC17A6 SLC1A2 SLC1A3 SLC25A1 SLC25A11 SLC25A12 SLC25A13 SLC25A22 SLC25A3 SLC25A4 SLC25A5 SLC25A6 SLC27A1 SLC2A1 SLC39A6 SLC3A2 SLC4A4 SLIRP SMAP1 SMNDC1 SMU1 SNAP25 SNAP91 SNCA SNCB SNCG SND1 SNPH SNRNP70 SNRPA SNRPC SNRPD1 SNRPD2 SNRPD3 SNRPE SNRPF SNRPG SNRPN SNU13 SNX2 SNX5 SOD1 SORBS1 SPARC SPCS2 SPCS3 SPECC1L SPIN1 SPIN2B SPIN3 SPIN4 SPINDOC SPTAN1 SPTBN1 SPTBN2 SPTBN4 SRC SRGAP2 SRI SRP14 SRP68 SRP72 SRP9 SRRT SRSF1 SRSF2 SRSF3 SRSF7 SSB SSBP1 SSR4 SSRP1 ST13 STAM STAT3 STIP1 STK31 STK38 STK38L STMN1 STMN2 STRAP STT3A STT3B STX12 STX1A STX1B STX7 STXBP1 SUB1 SUCLA2 SUCLG1 SUMO2 SUPT16H SV2A SV2B SYN1 SYN2 SYNCRIP SYNGR3 SYNJ1 SYNPO2 SYP SYT1 SYT2 SYT5 SYT6 SYT7 TAB1 TAB2 TAB3 TAF15 TAGLN TAGLN3 TALDO1 TAOK1 TARDBP TARS1 TBC1D10B TBC1D17 TBC1D24 TBCA TBCB TCP1 TECR TF TFAM TFG TFRC THRAP3 THSD7A THY1 TIMM13 TIMM44 TJP1 TJP2 TJP3 TKT TLE3 TLN1 TLN2 TMA7 TMCO1 TMED10 TMED2 TMED7 TMED9 TMEFF1 TMEM258 TMEM33 TMEM35A TMEM43 TMOD2 TMOD3 TMPO TMPRSS13 TMSB10 TMSB4X TMX4 TNIK TNPO1 TNPO2 TNRC6B TOLLIP TOM1L2 TOMM20 TOMM22 TOMM40 TOMM70 TOP1 TOP3A TP53I11 TPD52 TPI1 TPM1 TPM2 TPM3 TPM4 TPP2 TPPP TPT1 TRA2A TRAP1 TRAPPC1 TRAPPC2L TRAPPC8 TRIM2 TRIM21 TRIM23 TRIM28 TRIM3 TRIO TRMT10C TSC22D1 TSLIG3B TSN TTC9 TTLL11 TTN TUBA1A TUBA1B TUBA1C TUBA4A TUBB TUBB2A TUBB2B TUBB3 TUBB4A TUBB4B TUBB6 TUBB8 TUFM TWF1 TXN TXNDC12 TXNDC5 TXNRD1 TYMS U2AF1 U2AF2 UBA1 UBA52 UBAP2L UBE2D2 UBE2L3 UBE2M UBE2N UBE2O UBE2V2 UBQLN1 UBQLN2 UBXN1 UBXN4 UCHL1 UFD1 UGGT1 UGP2 UPF1 UQCC1 UQCC2 UQCR10 UQCRB UQCRC1 UQCRC2 UQCRH USO1 USP14 USP15 USP5 VAMP2 VAMP3 VANGL2 VAPA VAPB VAT1 VAT1L VBP1 VCL VCP VDAC1 VDAC2 VDAC3 VIM VPS16 VPS26B VPS28 VPS29 VPS33A VPS35 VPS45 VTA1 WARS1 WASF1 WASF3 WBP11 WDR1 WDR17 WDR37 WDR47 WDR7 WDR77 XPNPEP1 XPO1 XPO6 XPO7 XRCC5 XRCC6 YARS1 YBX1 YKT6 YTHDF1 YWHAB YWHAE YWHAG YWHAH YWHAQ YWHAZ ZC2HC1A ZC3H15 ZNF706 ZNF785 ZRANB2

Column: NIHMS1775332-supplement-Supplementary_Table_2.xlsx-tauV337M_interactors_AP-MS-Gene
Caption: >600 distinct biotinylated tyrosine residues on Tau- and tubulin-associated proteins (Figures 3A and 3B; **Table S2**)
Genes (1584): A2M AARS1 AASDHPPT ABAT ABI1 ABI2 ABLIM1 ABLIM2 ABLIM3 ACACA ACAP2 ACAT1 ACAT2 ACLY ACO2 ACOT7 ACP1 ACSBG1 ACSL3 ACSL4 ACSL6 ACTB ACTBL2 ACTC1 ACTG1 ACTN1 ACTN4 ACTR1A ACTR1B ACTR2 ACTR3 ADD1 ADD2 ADD3 ADGRG1 ADH5 ADRM1 ADSS2 AFDN AFG3L2 AFP AGAP1 AGAP3 AGK AGO1 AGPS AGTPBP1 AHCY AHCYL1 AHSA1 AHSG AIFM1 AK1 AKR1A1 AKR1B1 AKR1C1 AKR7A2 AKT2 ALB ALCAM ALDH1A1 ALDH1L1 ALDH2 ALDH4A1 ALDH5A1 ALDH6A1 ALDH7A1 ALDOA ALDOC ALYREF AMPD2 AMPH ANK2 ANKFY1 ANO6 ANP32A ANXA1 ANXA2 ANXA5 ANXA6 AP1B1 AP1G1 AP1M1 AP1S2 AP2A1 AP2A2 AP2B1 AP2M1 AP2S1 AP3B2 AP3D1 AP3M1 AP3M2 AP3S1 APBA1 APEX1 API5 APP ARCN1 ARF1 ARF4 ARHGAP12 ARHGAP21 ARHGAP35 ARHGDIA ARL1 ARL3 ARL6IP1 ARL6IP5 ARL8A ARPC1A ARPC2 ARPC3 ARPC4 ARPC5 ARPP19 ASAH1 ATAD1 ATAT1 ATIC ATL1 ATOX1 ATP1A1 ATP1A2 ATP1A3 ATP1B1 ATP1B2 ATP1B3 ATP2A2 ATP2B1 ATP2B4 ATP5F1A ATP5F1B ATP5F1C ATP5F1D ATP5IF1 ATP5ME ATP5MF ATP5MG ATP5MK ATP5PB ATP5PD ATP5PF ATP5PO ATP6V0A1 ATP6V0C ATP6V0D1 ATP6V1A ATP6V1B2 ATP6V1C1 ATP6V1D ATP6V1E1 ATP6V1G1 ATP6V1G2 ATP6V1H ATP8A1 ATP8B3 ATXN10 BABAM2 BASP1 BCAP31 BCLAF1 BIN1 BLMH BNC1 BOLA2 BRK1 BRSK1 BSG BTF3 BTF3L4 BUB3 BUD31 BZW1 C19orf53 C1QBP C3 C4B CACNA2D1 CADM1 CADM2 CADM3 CADM4 CALB1 CALD1 CALM3 CALR CALU CAMK2B CAMK2D CAMKV CAMSAP3 CAND1 CANX CAP1 CAP2 CAPN1 CAPN2 CAPNS1 CAPRIN1 CAPZA1 CAPZA2 CAPZB CARHSP1 CARM1 CARS1 CASK CBLN1 CBX3 CBX5 CCDC124 CCDC6 CCT2 CCT3 CCT4 CCT5 CCT6A CCT6B CCT7 CCT8 CD200 CD276 CD81 CD99L2 CDC37 CDC42 CDC5L CDH2 CDIPT CDK5 CDKN1B CDS2 CDV3 CEND1 CEP15 CEP170 CEP41 CFL1 CFL2 CGN CHCHD1 CHMP1A CHMP6 CHORDC1 CHP1 CHTOP CIRBP CISD1 CISD2 CKAP4 CKAP5 CKB CKMT1A CLASP1 CLASP2 CLIP2 CLPTM1 CLTC CMAS CMC1 CNBP CNDP2 CNN3 CNP CNR1 CNRIP1 CNTFR CNTN1 CNTNAP2 COL18A1 COPA COPB1 COPB2 COPG1 COPG2 COPS2 COPS3 COPS4 COPS5 COPS6 COPS7A COPS7B COPS8 COPZ1 CORO1A CORO1B CORO1C CORO2B COX4I1 COX5A COX5B COX6B1 COX6C COX7A2 COX7C COXFA4 CPE CPNE3 CPSF6 CPSF7 CPT1B CRACD CRBN CRIP1 CRIP2 CRIPT CRKL CRMP1 CRYM CS CSDE1 CSE1L CSNK1A1 CSNK1D CSNK2A1 CSNK2B CSRP1 CSTB CTBP2 CTNNA1 CTNNA2 CTNNB1 CTNND1 CTNND2 CTSD CTTN CUL1 CUL2 CUL3 CUL5 CXADR CYB5A CYB5B CYB5R3 CYC1 CYCS CYFIP2 CYRIA CYRIB DAD1 DAG1 DBN1 DCD DCLK1 DCLK2 DCP2 DCTN2 DCTN5 DCX DDAH1 DDAH2 DDB1 DDOST DDX1 DDX17 DDX19A DDX39B DDX3X DDX42 DDX46 DDX5 DDX6 DEFB126 DEK DENR DHCR7 DHRS7 DHX15 DHX36 DHX38 DHX9 DIABLO DLG1 DMD DMTN DMXL2 DNAJA1 DNAJA2 DNAJA4 DNAJB11 DNAJB2 DNAJC5 DNAJC6 DNAJC8 DNM1 DNM1L DNM2 DNM3 DNPEP DPP7 DPYSL2 DPYSL3 DPYSL4 DPYSL5 DRG1 DSG1 DSP DSTN DYNC1H1 DYNC1I2 DYNLL1 DYNLL2 DYNLRB1 EBF1 ECHS1 EDF1 EDIL3 EEF1A1 EEF1A2 EEF1B2 EEF1D EEF1E1 EEF1G EEF2 EFHD2 EHD1 EHD2 EIF1 EIF1AX EIF2B4 EIF2B5 EIF2S1 EIF2S2 EIF2S3 EIF3A EIF3B EIF3C EIF3D EIF3E EIF3F EIF3G EIF3H EIF3I EIF3J EIF3K EIF3L EIF3M EIF4A1 EIF4A2 EIF4B EIF4E EIF4G1 EIF4G2 EIF4H EIF5 EIF5A EIF5B ELAVL1 ELAVL2 ELAVL4 ELOB ELOC EMC2 EML4 ENAH ENO1 ENO2 ENO3 ENY2 EPB41 EPB41L1 EPB41L2 EPB41L3 EPHB2 ERC1 ERGIC1 ERH ERP29 ERP44 ETFA EWSR1 EZR FABP5 FABP7 FAM32A FARP1 FARSA FARSB FASN FAU FBL FBLL1 FBXO2 FBXO21 FBXO30 FDPS FH FHL1 FKBP1A FKBP2 FKBP3 FKBP4 FLII FLNA FLNB FLNC FN3K FNBP1L FRG1 FSCN1 FSD1 FSIP2 FUBP1 FUS FXR1 FXR2 FXYD6 FXYD7 G3BP1 G3BP2 G6PD GABARAPL2 GANAB GAP43 GAPDH GART GC GDA GDAP1 GDAP1L1 GDI1 GDI2 GDPD1 GET3 GFAP GIT1 GJA1 GLG1 GLIPR2 GLO1 GLOD4 GLRX3 GLUD1 GLUL GLYR1 GNA11 GNA13 GNA14 GNAI1 GNAI2 GNAI3 GNAO1 GNAQ GNAS GNAZ GNB1 GNB2 GNG2 GNG5 GOSR2 GOT1 GOT2 GPC2 GPD2 GPHN GPI GPM6A GPM6B GPS1 GPX4 GRB2 GSK3B GSN GSPT1 GSPT2 GSTA3 GSTA5 GSTM1 GSTM5 GSTP1 GTF2B GTF2F2 GTF2I H1-0 H1-10 H1-2 H1-5 H2AC14 H2AC20 H2AZ2 H2BC14 H2BC21 H2BC26 H3-3A H4C1 HABP4 HACD3 HADHA HADHB HAGH HBA1 HBB HDGF HDGFL3 HDHD2 HDX HEPACAM HGS HINT1 HINT3 HIP1 HK1 HMGA1 HMGB1 HMGB3 HMGCS1 HMGN1 HMGN2 HMGN4 HNRNPA0 HNRNPA1 HNRNPA2B1 HNRNPA3 HNRNPC HNRNPD HNRNPDL HNRNPF HNRNPH1 HNRNPH2 HNRNPH3 HNRNPK HNRNPL HNRNPM HNRNPR HNRNPU HNRNPUL1 HNRNPUL2 HOMER1 HP1BP3 HPCAL1 HPRT1 HRAS HRNR HSD17B10 HSD17B12 HSD17B4 HSDL1 HSP90AA1 HSP90AB1 HSP90B1 HSPA12A HSPA12B HSPA1B HSPA4 HSPA4L HSPA5 HSPA6 HSPA8 HSPA9 HSPB1 HSPD1 HSPE1 HSPH1 HTATSF1 HTRA1 HYOU1 IDH1 IDH2 IDH3A IDH3B IER5L IGF2BP1 IGHMBP2 ILF2 ILF3 IMMT IMPDH2 INA IPO5 IPO7 IPO9 IRGQ ISLR2 ISYNA1 ITGB1 ITIH2 IVNS1ABP JAK1 JAKMIP1 JPT1 JUP KATNA1 KATNAL2 KCTD12 KDM6A KHDRBS1 KHSRP KIF1A KIF21A KIF21B KIF2A KIF3A KIF3B KIF5B KIF5C KLC1 KLC2 KLC4 KNG1 KPNA6 KPNB1 KRAS KRT1 KRT10 KRT14 KRT16 KRT17 KRT2 KRT5 KRT6A KRT9 L1CAM LAMA1 LAMP1 LAMTOR5 LANCL1 LANCL2 LAP3 LARP1 LASP1 LDHA LDHB LETM1 LGALS1 LIMA1 LIN7A LIN7C LMNB2 LONP1 LPCAT1 LRPAP1 LRPPRC LRRC47 LRRC59 LRRFIP1 LRRFIP2 LSAMP LSM12 LSM14A LSM14B LSM3 LSM4 LTBP1 LTF LUC7L LUC7L2 LUC7L3 MACROD2 MAGEA4 MAGED2 MAGI1 MANF MAOB MAP1B MAP1LC3A MAP1LC3B MAP2 MAP2K2 MAP3K7 MAP4 MAP4K4 MAP6 MAP7 MAP7D2 MAPK1 MAPRE1 MAPRE2 MAPRE3 MAPT MARCKS MARCKSL1 MARK1 MARK3 MAT2A MATR3 MBLAC2 MCRIP1 MCTP1 MDH1 MDH2 ME1 ME2 MESD MFAP1 MGST3 MIF MLEC MLLT11 MOB2 MORF4L2 MPC2 MPP2 MPRIP MPZL1 MRPL14 MRPL16 MRPL33 MRPL34 MRPL46 MRPL48 MRPL55 MRPL9 MSI2 MSN MT-ATP6 MT-CO2 MT1E MT1F MTCH2 MTCL3 MTIF3 MTMR1 MTMR14 MTPN MXRA7 MYH10 MYH14 MYH2 MYH9 MYL1 MYL12A MYL6 MYO18A MYO1B MYO1D MYO5A MYO5C MYO6 NAA15 NACA NANS NAP1L1 NAP1L4 NAPA NAPB NAPG NARS1 NCAM1 NCAM2 NCDN NCKAP1 NCS1 NDFIP1 NDRG2 NDRG4 NDUFA10 NDUFA13 NDUFA5 NDUFA8 NDUFA9 NDUFAB1 NDUFB10 NDUFB3 NDUFB9 NDUFS1 NDUFS3 NDUFS4 NDUFS5 NECAP1 NECTIN1 NEDD4L NEDD8 NEFL NEFM NEGR1 NEO1 NEURL4 NF2 NFASC NIPSNAP1 NIPSNAP2 NIPSNAP3A NLN NME1 NME2 NNT NONO NOVA1 NOVA2 NPEPPS NPM1 NPTN NQO1 NRBP1 NRCAM NRXN1 NRXN2 NSF NSFL1C NT5C2 NUCB1 NUCKS1 NUCLEOLIN NUDC NUDT21 NUMB NUTF2 OAT OCIAD2 ODR4 OGA OLA1 OPA1 OPLAH OPTN OSTC OTUB1 OXCT1 OXSR1 P4HB PA2G4 PABPC1 PABPC4 PACS1 PACSIN2 PAFAH1B1 PAFAH1B2 PAFAH1B3 PAICS PAK2 PALM PANK4 PARK7 PARP1 PC PCBP1 PCBP2 PCDH1 PCDH10 PCDH7 PCDH9 PCMT1 PCP4 PCYOX1 PDAP1 PDCD5 PDCD6 PDGFA PDHA1 PDHB PDIA3 PDIA6 PDXK PDXP PEA15 PEBP1 PELO PEPD PFDN1 PFDN2 PFDN5 PFKFB2 PFKFB3 PFKL PFKM PFKP PFN1 PFN2 PGAM1 PGD PGK1 PGM1 PGM2L1 PGM3 PGPEP1 PGRMC1 PHB1 PHB2 PHGDH PHPT1 PHYHIPL PIAS4 PIN1 PIN4 PIP4K2B PIP5K1A PIP5K1C PITHD1 PITPNA PKM PLCB1 PLCB4 PLD3 PLEC PLPP3 PLPPR3 PLXNA1 PLXNA4 PLXNC1 PNP POLDIP3 POR PPA1 PPFIA3 PPIA PPIB PPM1A PPM1B PPM1E PPP1CA PPP1CB PPP1CC PPP1R12A PPP1R21 PPP1R2B PPP1R3D PPP1R9B PPP2CA PPP2R1A PPP2R2A PPP2R5D PPP2R5E PPP3CA PPP3CB PPP3R1 PPP5C PRAF2 PRDX1 PRDX2 PRDX3 PRDX4 PRDX5 PRDX6 PRKACA PRKACB PRKACG PRKAR2A PRKAR2B PRKCB PRKCSH PRMT1 PRMT5 PRNP PRPF19 PRPF31 PRPS1 PRRT2 PRSS3 PRXL2A PSAT1 PSIP1 PSMA1 PSMA2 PSMA3 PSMA4 PSMA5 PSMA6 PSMA7 PSMB1 PSMB2 PSMB3 PSMB4 PSMB5 PSMB6 PSMB7 PSMC1 PSMC2 PSMC3 PSMC4 PSMC5 PSMC6 PSMD1 PSMD10 PSMD11 PSMD12 PSMD13 PSMD14 PSMD2 PSMD3 PSMD4 PSMD6 PSMD7 PSMD8 PSME1 PSPC1 PTBP1 PTBP2 PTGES3 PTMA PTMS PTN PTP4A1 PTPN11 PTPN5 PTPRS PTS PUF60 PURA PURB PYCR1 PYGB PYM1 QDPR QKI RAB10 RAB11A RAB11B RAB13 RAB14 RAB18 RAB1A RAB1B RAB21 RAB23 RAB2A RAB35 RAB3A RAB3B RAB3C RAB3D RAB4A RAB5A RAB5B RAB5C RAB6A RAB6B RAB7A RAB8B RABGAP1 RAC1 RAC3 RACK1 RAD23B RAI1 RALA RAN RANBP1 RAP1A RAP1B RAP1GDS1 RARS1 RBBP4 RBIS RBM10 RBM14 RBM3 RBM39 RBM5 RBM6 RBMX RBX1 RCN1 RCN2 RDH11 RDX REEP1 RHOA RHOB RNH1 RNMT RO60 ROBO1 ROBO2 ROGDI RPL10 RPL11 RPL12 RPL13 RPL13A RPL17 RPL18A RPL21 RPL22 RPL22L1 RPL23 RPL23A RPL24 RPL26 RPL26L1 RPL27 RPL27A RPL28 RPL29 RPL3 RPL30 RPL31 RPL32 RPL34 RPL35 RPL35A RPL36A RPL37A RPL38 RPL5 RPL7A RPL8 RPL9 RPLP0 RPLP1 RPLP2 RPN1 RPN2 RPP38 RPS10 RPS11 RPS12 RPS13 RPS14 RPS15 RPS15A RPS16 RPS17 RPS18 RPS19 RPS2 RPS20 RPS21 RPS23 RPS24 RPS25 RPS26 RPS27 RPS27A RPS27L RPS28 RPS29 RPS3 RPS3A RPS4X RPS5 RPS6 RPS7 RPS8 RPS9 RPSA RTCB RTN1 RTN3 RTN4 RTRAF RUFY3 RUVBL1 RUVBL2 S100A1 S100A13 S100A16 S100A6 S100A8 S100B SACM1L SAE1 SARNP SART1 SBDS SBF1 SCAMP1 SCAMP3 SCAMP5 SCARB2 SCCPDH SCD SCRN1 SCYL2 SDF2 SDHB SEC13 SEC22B SEC23A SEC24C SEC31A SEC61B SEC62 SEC63 SEL1L SELENOH SELENOI SEMA4C SEMA6D SEPHS1 SEPTIN11 SEPTIN2 SEPTIN3 SEPTIN4 SEPTIN5 SEPTIN6 SEPTIN7 SEPTIN8 SEPTIN9 SERBP1 SERF2 SERPINH1 SESTD1 SET SF1 SF3A1 SF3A2 SF3B3 SF3B6 SFN SFPQ SFRP1 SFXN1 SFXN3 SFXN5 SGTA SH3GLB1 SH3GLB2 SHMT2 SHOC2 SHROOM3 SHTN1 SKP1 SLAIN2 SLC1A2 SLC1A3 SLC25A1 SLC25A11 SLC25A12 SLC25A13 SLC25A22 SLC25A3 SLC25A4 SLC25A5 SLC25A6 SLC27A1 SLC2A1 SLC39A6 SLC3A2 SLC4A4 SLIRP SLITRK5 SMAP1 SMU1 SNAP25 SNAP91 SNCA SNCB SNCG SND1 SNPH SNRNP70 SNRPA SNRPB2 SNRPC SNRPD1 SNRPD2 SNRPD3 SNRPE SNRPF SNRPG SNRPN SNU13 SNX2 SOD1 SORBS1 SPCS2 SPCS3 SPECC1L SPIN1 SPIN2B SPIN3 SPIN4 SPINDOC SPTAN1 SPTBN1 SPTBN2 SPTBN4 SRC SRGAP2 SRI SRP14 SRP68 SRP72 SRP9 SRRT SRSF1 SRSF2 SRSF3 SRSF7 SSB SSBP1 SSR4 ST13 STAM STAT3 STIP1 STK31 STK38 STK38L STMN1 STMN2 STMN4 STRAP STT3A STX12 STX16 STX1A STX1B STX7 STXBP1 SUB1 SUCLA2 SUCLG1 SUMO2 SUPT16H SV2A SV2B SYN1 SYNCRIP SYNGR3 SYNJ1 SYNPO2 SYNRG SYP SYT1 SYT2 SYT5 SYT6 SYT7 TAB1 TAB2 TAB3 TAF15 TAGLN TAGLN3 TALDO1 TAOK1 TARDBP TARS1 TBC1D10B TBC1D17 TBC1D24 TBCA TBCB TCP1 TECR TFAM TFG TFRC THRAP3 THSD7A TIMM13 TIMM44 TJP2 TJP3 TKT TLE3 TLN1 TMA7 TMCO1 TMED10 TMED2 TMED4 TMED7 TMED9 TMEFF1 TMEM258 TMEM33 TMEM35A TMEM43 TMOD2 TMOD3 TMPO TMPRSS13 TMSB10 TMSB4X TMX4 TNIK TNPO1 TOMM20 TOMM22 TOMM70 TOP1 TOP3A TP53I11 TPD52 TPI1 TPM1 TPM2 TPM3 TPM4 TPP2 TPPP TPT1 TRA2A TRAP1 TRAPPC1 TRIM2 TRIM21 TRIM23 TRIM28 TRIM3 TRIO TRMT10C TSC22D1 TSLIG3B TSN TTLL11 TTN TUBA1A TUBA1B TUBA1C TUBA4A TUBB TUBB2A TUBB2B TUBB3 TUBB4A TUBB4B TUBB6 TUBB8 TUFM TWF1 TXN TXNDC12 TXNDC5 TXNRD1 U2AF1 U2AF2 UBA1 UBA52 UBAP2L UBE2D2 UBE2L3 UBE2M UBE2N UBE2O UBE2V2 UBQLN1 UBQLN2 UBXN1 UCHL1 UFD1 UGGT1 UGP2 UPF1 UQCC1 UQCR10 UQCRC1 UQCRC2 USO1 USP14 USP15 USP5 VAMP2 VAMP3 VANGL2 VAPA VAPB VAT1 VAT1L VBP1 VCL VCP VDAC1 VDAC2 VDAC3 VIM VPS16 VPS26B VPS28 VPS29 VPS33A VPS35 VPS45 VTA1 WARS1 WASF1 WASF3 WBP11 WDR1 WDR17 WDR37 WDR47 WDR7 WDR77 XPNPEP1 XPO1 XPO6 XPO7 XRCC5 XRCC6 YARS1 YBX1 YWHAB YWHAE YWHAG YWHAH YWHAQ YWHAZ ZC2HC1A ZC3H15 ZNF706 ZRANB2
